Paper: PMC4060460
Gene lists read by software from the paper's tables and supplementary files (Rummagene). Names were converted to human gene symbols, whatever the organism studied; row order is not kept.

Column: ar4526-S3.xls-complete_primary_Rule_Sets-Unnamed_5
Caption: rmax(‘OA’, ‘Jena_all’), and rmax(‘RA’, ‘Jena_all’)). The corresponding rule sets are listed in Additional file **3**  Additional file 3List of the ‘complete primary rule sets’ for all datasets, as well as the ‘Rule overlap among data sets’. The data are displayed as either ‘complete primary rule sets’ with the pruned (optimized) rules highlighted in bold (Sheet 1) or as the ‘Rule Overlap among Data Sets’ (Sheet 2) with the rules/genes showing an overlap between the three independent study groups ‘Jena’, ‘Berlin’, and ‘Leipzig’ highlighted in grey. In both cases, the rules were generated as stated in Materials and methods (‘Rule set generation’) and the ranks of the individual rules in the respective dataset are indicated  Click here for file
Genes (580): ABCF1 ABHD10 ABL1 ABLIM1 ACBD3 ACTR3 ADAMDEC1 ADAMTS1 ADAMTS5 ADAP1 ADAP2 ADD3 ADH5 ADM AFF1 AGFG1 AIM2 AKR1A1 ALDH3A2 ALOX5 ANGPTL2 ANP32B AP5M1 APOBEC3G APP ARAP2 ARHGAP1 ARHGAP25 ARHGAP6 ARID5B ARL1 ARMCX6 ARPC1B ARPC5 ATF4 ATG4A ATP13A3 ATP2A3 ATXN1 ATXN7L3B AXL BAG3 BAZ1A BCAS2 BCL2L2 BCL6 BDH2 BET1 BHLHE40 BHLHE41 BMERB1 BNIP3 BTG1 BTG3 BTN3A3 BZW1 C1orf54 C2 CACYBP CAPG CAPZB CASP1 CBLB CCDC59 CCNH CCNL1 CCPG1 CD2 CD200 CD3D CD74 CDC16 CDC42EP4 CDH11 CDKN1A CDKN1C CEBPB CEBPD CEBPZ CEP350 CETN2 CFD CFLAR CHD1 CIRBP CITED2 CKLF CLTC CLU CMTM6 CNBP CNOT1 CNOT4 CNOT8 CNPY2 COL14A1 COL1A1 COL1A2 COL3A1 COL5A2 COL6A1 COPA COPS6 COPZ2 COQ10B CORO1A COTL1 CPSF6 CREBL2 CRIP1 CRISPLD2 CRLF3 CSF1 CSF2RB CTNND1 CTSK CTSO CXCL10 CXCL12 CXCL13 CXCL9 CYB5R1 CYLD CYP1B1 CYTIP DAPK3 DCK DCLRE1C DDX18 DDX21 DDX39B DDX3X DDX60 DENND10 DENND2B DHRS1 DIAPH2 DIMT1 DIP2C DLC1 DMXL2 DNAJB1 DNTTIP2 DOCK4 DOK1 DPT DPYSL3 DRAM1 ECT2 EDNRB EEF2 EIF1 EIF1B EIF3B EIF4A1 EIF4G1 EML1 EMP1 ENTPD1 EPAS1 EPB41L2 EPYC ERP29 ESF1 ETS2 EZR FADS1 FAH FAM162A FAM89B FAS FCGRT FECH FERMT2 FGFR1 FIG4 FKBP11 FN1 FNBP1 FOXC1 FOXO3 FRMD4B FTO GABARAPL1 GADD45A GADD45B GALNT1 GAP43 GBE1 GBP1 GBP2 GCH1 GCHFR GCSH GDE1 GIMAP5 GLOD4 GLRX GLT8D1 GLT8D2 GLYR1 GNAI3 GNB1 GNE GNG12 GPX3 GRB10 GRN GSN GSTA4 GTPBP4 GULP1 H1-0 H1-10 H3-3B HDDC2 HERC1 HES1 HFE HIPK2 HLA-DMA HLA-DMB HLA-DPA1 HLA-DPB1 HLA-DQA1 HLA-DRA HLA-DRB1 HMGN4 HNMT HNRNPA0 HNRNPA1 HNRNPDL HNRNPH3 HNRNPK HNRNPU HSD11B1 HSP90AA1 HSP90AB1 HSPA1A HSPA1B HSPA5 HSPA9 HSPB1 HSPD1 HSPE1 ID2 IER2 IER3 IFI30 IFRD1 IGFBP5 IL1R1 IL2RG IL6ST INSIG2 IQGAP2 IRF4 IRF9 IRS2 ISLR ITGAM ITGBL1 ITK JAG1 JAK2 JUN JUNB JUND KANK2 KDELR3 KDM3A KIAA0930 KLF11 KLF2 KLF4 KLF9 KYNU LAMA4 LANCL1 LAP3 LAPTM5 LASP1 LAX1 LCP1 LDLR LEPROTL1 LIMCH1 LPAR6 LPXN LRP1 LRRFIP1 LTA4H LY75 LYN MAF MAGI2 MALT1 MAN1A1 MAN2B1 MAP3K11 MAP3K8 MAP4 MARCKS MARCKSL1 MAST2 MAT2A MCL1 MED13L MEST MFNG MGP MICALL1 MID1IP1 MKNK2 MORC4 MREG MRM2 MSL3 MT1E MT1X MT2A MTHFD2 MX2 MXI1 MXRA7 MYCBP MYO9B NACA NAMPT NAP1L1 NAT1 NDUFB6 NDUFS3 NEDD9 NELL1 NFATC2IP NFE2L3 NFIL3 NFKBIA NID2 NIPBL NNMT NOLC1 NOTCH1 NOVA1 NPIPB3 NPM1 NREP NTAN1 NUCLEOLIN NUMA1 NUP153 NUP37 NXF1 ODC1 OLFML2B OPN3 P4HTM PA2G4 PAFAH1B1 PAM PAPSS1 PARP12 PCDHGA12 PCOLCE2 PELI1 PEX5 PFDN5 PFN2 PGRMC2 PHF20 PHKB PHLPP1 PHTF2 PID1 PIK3CD PIK3R1 PIM1 PLA2G2D PLAAT4 PLBD1 PLCG2 PLIN2 PLSCR4 PLXDC1 PLXNC1 PNRC1 POLR2E POU2AF1 PPP1R3C PPP2R5C PPT1 PRDX6 PRELP PRKACB PRKCB PRKD2 PROS1 PRSS23 PSEN1 PSMB8 PSMB9 PSMD10 PSME2 PTEN PTP4A3 PTPRC PTPRE PTPRG PTTG1IP QKI RAB35 RAC2 RAF1 RALA RAP2B RASA1 RASSF2 RBM39 RBM7 RBMS1 RBPMS RCBTB2 REEP5 RERE RESF1 REV3L RFTN1 RFX5 RGPD6 RGS19 RGS2 RHOB RHOBTB3 RHOQ RLF RNASET2 RND3 RNF34 RRAGC RSRC2 RTN4 RYK S100A13 SAMM50 SAP30 SARM1 SASH1 SAT1 SAV1 SCO2 SDC2 SDC4 SEL1L3 SELENBP1 SEMA4A SEMA4C SEPTIN6 SEPTIN8 SERBP1 SERF2 SERPINA1 SERPING1 SFRP1 SGPL1 SH3BGRL SH3BP5 SH3TC1 SKAP2 SKP1 SLAMF1 SLAMF8 SLC19A1 SLC29A3 SLC35A5 SLC39A8 SLC5A3 SLC7A1 SLC7A8 SNED1 SNN SNW1 SOCS2 SOCS3 SPARC SPCS3 SPEN SRPRA SRRM1 SRSF3 SRSF4 SRSF7 SSBP2 SSR1 SSR4 STAT1 STK10 STK17A STK24 STK38 STOM SULT1A1 SUN2 TAF1D TAF7 TAP1 TAPBP TBC1D1 TBCB TCF7L2 TCIRG1 TFB1M TFEC TFPI TGFBR2 TGIF1 TGIF2 THAP3 THEMIS2 TIA1 TIMP1 TIPARP TM9SF2 TMEM176B TMEM259 TMEM43 TMT1A TMX4 TNFAIP3 TNFAIP8 TNFRSF14 TNFRSF1B TNFSF10 TNS2 TNS3 TOB1 TOB2 TPK1 TRAM1 TRIM22 TSPAN13 TSPAN6 TSR1 TSR2 TTC3 TXNDC5 TXNDC9 TXNIP TYMP TYROBP UBA2 UBA7 UBAC1 UBD UBE2J1 UBE2L6 UST VEGFA VOPP1 WARS1 WAS WASF3 WBP4 WDR43 WDR74 WSB2 YBX3 YWHAZ ZBTB7C ZC3H15 ZC3HAV1 ZCCHC24 ZEB1 ZFAND5 ZFP36 ZFP36L2 ZHX2 ZMYM4 ZNF331 ZNF395

Column: ar4526-S3.xls-Rule_Overlap_among_Data_Sets-Unnamed_2; ar4526-S4.xls-Rule_Overlap_among_Data_Sets-Unnamed_2
Genes (126): ADAMTS1 ADAMTS5 ADM ARHGAP6 ARID5B ARPC5 ATF4 ATXN1 BAG3 BAZ1A BCL6 BET1 BTG1 BTN3A3 C2 CAPG CAPZB CBLB CCDC59 CCNH CDKN1A CEBPD CEBPZ CFD CNOT4 COL1A1 COL1A2 CSF2RB CXCL12 DNAJB1 DPT EEF2 EIF1 EIF1B ETS2 FAM162A FOXO3 GABARAPL1 GADD45A GADD45B GBP1 GLRX GPX3 GRB10 GULP1 H3-3B HERC1 HLA-DMB HLA-DPA1 HLA-DQA1 HLA-DRA HNMT HNRNPA1 HNRNPK HSPA1A HSPA1B HSPD1 IFI30 IL1R1 IL6ST IQGAP2 IRS2 JUNB JUND KDELR3 KLF4 KLF9 LASP1 LDLR LEPROTL1 LTA4H LY75 MAN1A1 MAT2A MED13L MEST MGP MTHFD2 MX2 NAP1L1 NAT1 NFE2L3 NFIL3 NGB NID2 NREP NXF1 PELI1 PEX5 PIM1 PLCG2 PLXNC1 POLR2E PPP2R5C PROS1 PRSS23 PSMB9 REV3L RGS2 RHOB RLF RND3 SAP30 SASH1 SDC4 SFRP1 SH3BP5 SOCS2 SPCS3 STAT1 STK10 SUN2 TAP1 TCF7L2 TIPARP TNFAIP3 TNFAIP8 TSR2 TTC3 WAS YBX3 ZC3H15 ZFAND5 ZFP36 ZFP36L2 ZNF331

Column: ar4526-S6.xls-Symbols_and_Synonyms-Original_Symbol
Caption: Since for three Affymetrix probe sets no gene names were identified (see Additional file **6**)  Additional file 6Genes (original symbols) and the synonyms used as input for the Pathway Studio 9 search for interactions among the genes  Click here for file
Genes (32): BAZ1A BCL6 CDKN1A CEBPZ CETN2 COPA COPS6 CSF2RB FAM162A GADD45A GADD45B GBP1 GPX3 HFE HLA-DPB1 JAK2 KLF9 MAT2A MEST MGP MX2 NDUFB6 NFIL3 PLCG2 PROS1 RHOB SDC2 SFRP1 SKAP2 SKP1 TAP1 TNFAIP3

Column: ar4526-S6.xls-Symbols_and_Synonyms-Symbol_Synonym_used_for_PathwayStudio9_Search
Genes (43): BAZ1A BCL6 CDKN1A CEBPZ CEP350 CETN2 COPA COPS6 COPZ2 CREB5 CSF2RB DDX18 FAM162A FTO GADD45A GADD45B GBP1 GPX3 HFE HLA-DPB1 JAK2 KLF9 MAT2A MEST MGP MREG MX2 NDUFB6 NFIL3 PLCG2 PROS1 RHOB SDC2 SFRP1 SKAP2 SKP1 STAT1 STK10 TAP1 TNFAIP3 TSR1 TSR2 ZNF574

Column: ar4526-S5.xls-Fold_Change_and_U_Test-Unnamed_0
Caption: To address a potential pathogenetic role of the genes indicated in Table **5**  Additional file 5Log-fold change and P values for differentially expressed genes. Log-fold change (log2 FC) and P values (Mann Whitney U test, red: P ≥ 0.05) for the genes differentially expressed among patients with a different clinical status (genes significantly overexpressed in RA versus both CG and OA are highlighted in grey; see also Table 6)  Click here for file
Genes (12): CSF2RB GBP1 JUND LEPROTL1 LY75 MAT2A NFIL3 PLCG2 PSMB9 STAT1 STK10 TIPARP
